Source: Rummagene, which extracts columns of genes from supplementary tables. Genes are given as human symbols even where the study used another organism, and not in the table's order.

Genes (62): FAU RPL11 RPL12 RPL13 RPL13A RPL14 RPL15 RPL17 RPL18 RPL18A RPL19 RPL21 RPL22 RPL22L1 RPL23 RPL26 RPL27A RPL28 RPL29 RPL30 RPL32 RPL34 RPL35A RPL36 RPL37A RPL38 RPL39 RPL4 RPL41 RPL5 RPL6 RPL7 RPL7A RPL8 RPL9 RPLP0 RPLP1 RPLP2 RPS11 RPS12 RPS13 RPS15A RPS16 RPS17 RPS18 RPS19 RPS2 RPS20 RPS23 RPS25 RPS26 RPS27A RPS28 RPS29 RPS3 RPS4X RPS6 RPS7 RPS8 RPS9 RPSA UBA52
Column: EMS217968-supplement-Supplemental_information_3.xlsx-REVIGO_downSpT-1-Gene

Genes (14): ATP5F1E ATP5ME ATP5PD ATP5PF NDUFA11 NDUFA13 NDUFA5 NDUFA8 NDUFB10 NDUFB11 NDUFB9 NDUFC1 NDUFS5 NDUFS8
Column: EMS217968-supplement-Supplemental_information_3.xlsx-REVIGO_downSpT-1-Gene_1

Genes (8): RPS16 RPS17 RPS19 RPS25 RPS28 RPS6 RPS7 RPS9
Column: EMS217968-supplement-Supplemental_information_3.xlsx-REVIGO_downSpT-1-Gene_2

Genes (11): DMAC1 NDUFA11 NDUFA13 NDUFA5 NDUFA8 NDUFB10 NDUFB11 NDUFB9 NDUFC1 NDUFS5 NDUFS8
Column: EMS217968-supplement-Supplemental_information_3.xlsx-REVIGO_downSpT-1-Gene_3

Genes (13): ARPC1B CASP3 CCND1 DUSP1 ESR1 ETS1 GPX4 HPGD NR2F2 OGG1 PAM TGFB1 TXNIP
Column: EMS217968-supplement-Supplemental_information_3.xlsx-REVIGO_downSpT-1-Gene_4

Genes (11): ANGPT2 CNMD GTF2I ISM1 KLF4 PGK1 RGCC SEMA3E SPARC TEK TGFB2
Column: EMS217968-supplement-Supplemental_information_3.xlsx-REVIGO_downSpT-1-Gene_5

Genes (19): ALDOA CD151 CDH13 CDH5 COL18A1 ETS1 FGR FLT4 GNAI2 PDGFD RACK1 SEMA3B SEMA3E SEMA3G SEMA6D SNAI1 TCAF2 TGFB1 TGFB2
Column: EMS217968-supplement-Supplemental_information_3.xlsx-REVIGO_downSpT-1-Gene_6

Genes (6): PSMA7 PSMB10 PSMB3 PSMB4 PSMB5 PSMB6
Column: EMS217968-supplement-Supplemental_information_3.xlsx-REVIGO_downSpT-1-Gene_7

Genes (13): APOE BANF1 BTG1 GPX1 GPX4 GPX8 NDUFS8 OGG1 PRDX4 PRDX5 PSMB5 TLR4 TXNIP
Column: EMS217968-supplement-Supplemental_information_3.xlsx-REVIGO_downSpT-1-Gene_8

Genes (47): FAU RPL10A RPL11 RPL13 RPL21 RPL22 RPL26 RPL27 RPL28 RPL29 RPL30 RPL32 RPL34 RPL35A RPL36 RPL36A RPL38 RPL39 RPL4 RPL41 RPL5 RPL6 RPL8 RPLP1 RPS11 RPS12 RPS13 RPS14 RPS15 RPS15A RPS16 RPS18 RPS19 RPS20 RPS23 RPS24 RPS26 RPS27A RPS28 RPS29 RPS3 RPS4X RPS6 RPS8 RPS9 RPSA UBA52
Column: EMS217968-supplement-Supplemental_information_3.xlsx-REVIGO_DOWN_Gly1-Gene

Genes (9): FAU RPS14 RPS15 RPS19 RPS27 RPS27L RPS28 RPS6 RPSA
Column: EMS217968-supplement-Supplemental_information_3.xlsx-REVIGO_DOWN_Gly1-Gene_1

Genes (10): ATP5F1D ATP5MF ATP5PF NDUFA11 NDUFA6 NDUFB10 NDUFB7 NDUFB9 NDUFC1 NDUFS7
Column: EMS217968-supplement-Supplemental_information_3.xlsx-REVIGO_DOWN_Gly1-Gene_2

Genes (8): NDUFA11 NDUFA6 NDUFAF3 NDUFB10 NDUFB7 NDUFB9 NDUFC1 NDUFS7
Column: EMS217968-supplement-Supplemental_information_3.xlsx-REVIGO_DOWN_Gly1-Gene_3

Genes (28): FAU RPL18A RPL19 RPL21 RPL22 RPL22L1 RPL27A RPL28 RPL30 RPL32 RPL35A RPL38 RPL41 RPL6 RPL8 RPS11 RPS12 RPS14 RPS17 RPS20 RPS26 RPS27A RPS28 RPS29 RPS3 RPS8 RPS9 RPSA
Column: EMS217968-supplement-Supplemental_information_3.xlsx-REVIGO_DOWN_SpTP-Gene

Genes (5): FAU RPS14 RPS27 RPS28 RPSA
Column: EMS217968-supplement-Supplemental_information_3.xlsx-REVIGO_DOWN_SpTP-Gene_1

Genes (5): COX5B COX6A1 COX7A2 COX7C COX8A
Column: EMS217968-supplement-Supplemental_information_3.xlsx-REVIGO_DOWN_SpTP-Gene_2

Paper: PMC7619417
